Gene lists read by software from the paper's tables and supplementary files (Rummagene). Names were converted to human gene symbols, whatever the organism studied; row order is not kept.

Genes (23): SMOC1, SLIT2, APOA4, HTRA1, NECTIN1, PTN, APOE, EML2, CTHRC1, MDK, NTN1, INA, NEFH, APP, APCS, C4B, FRZB, OLFML3, RCSD1, SPON1, PRKCG, STMN3, CD47
Column: ALZ-22-e71901-s002.xlsx-Table_S16-Table_S16_Association_of_proteins_with_pathological_and_clinical_traits_in_the_ADNI_cohort; ALZ-22-e71901-s002.xlsx-Table_S17-Table_S17_Association_between_CAA_severity_and_proteins_after_additional_adjustment_for_education_and_APOE_ε4_carrier_status_in_the_ADNI_cohort

Paper: PMC13650499
